Paper: PMC13574709
Gene lists read by software from the paper's tables and supplementary files (Rummagene). Names were converted to human gene symbols, whatever the organism studied; row order is not kept.

Column: Table2.xlsx-Sheet1-Unnamed_1
Genes (1372): C8G, NRG3, IL22RA1, CDNF, CCL23, CCL15, TMSB15A, VEGFA, CMTM8, PSMC5, BECN1, IL22RA2, FGFR2, EDN3, PAK5, LCN8, RAET1E, HTR3D, PIK3R2, LHB, IL17C, ESR1, MCHR2, KIR2DL2, COLEC12, RXFP3, IFNA7, IL37, PDGFB, KLKB1, LACRT, CXCR2, IL18RAP, BRD8, GDF6, TAFA3, POMC, ADRB1, GNRH2, TNFRSF6B, PTPN11, SCGB3A1, TNFRSF10D, IFNL3, CXCR4, NR5A2, KLRC2, ACVR1B, GPER1, SCG2, HLA-DMA, RNASE3, ULBP1, FGFRL1, CD209, PI15, FABP6, TFR2, GRB2, NUDT6, FLT3, ORM1, PPP4C, MYDGF, TSHB, CNTFR, IGF1, LCP2, CD1D, BDNF, GPR32, APOD, PPP3CB, MIA, IFNL2, BMP4, CCL2, VTN, IL36G, IL2RB, EPPIN, IFNLR1, ARTN, IDO1, ACVR1C, NOX5, DEFB103A, CMKLR1, CCL3, PSMC2, TPT1, PLXNB2, IGF1R, NRG1, AGER, IL2, VCAM1, TNFRSF19, PTGER1, NR1I3, CCL5, BACH2, CXCL14, PLXNC1, CX3CR1, THBS1, PLCG1, DEFB128, MMP12, DEFB131A, TMPRSS6, PSMC3, TACR1, CD40LG, SEMA4B, IFNL1, IRF5, TAP2, TGFB1, IL2RA, PRKCG, FABP4, RORB, INSL4, DEFB103B, JAK1, DMBT1, KRAS, IL1A, FCN2, MTNR1B, CD28, HTN1, DEFB132, IL1B, HTR3C, FGF7, CHGB, CANX, CD19, ADM2, NODAL, CIITA, IFNW1, S100A13, IL31RA, MC1R, SPAG11A, NR1H4, INPP5D, NOD2, UCN, GH2, LALBA, AVP, CDK4, SLIT1, REG3G, NR5A1, TMSB15B, SDC3, CRLF1, NCK1, FABP2, CGA, IL7, HLA-DQA2, CMTM4, TNC, TNFRSF17, TGFB2, MR1, TNFRSF12A, PGR, CRABP2, HLA-DRA, FGF4, PAK6, CR2, SHC2, CXCL17, CHUK, NFKB1, CXCL12, PAK4, PLXNA1, DEFB112, GLP1R, TMSB4X, NCR3, UTS2, HDAC1, GRN, PGLYRP1, IRF7, PGF, PLAU, RBP2, LANCL1, CXCR5, THPO, GALP, AQP9, SFTPA1, CXCL1, LIFR, MLNR, SEMA3G, DEFB107B, XCR1, VAV2, IL17A, KLRC1, GDF5, NPY, INS-IGF2, MAPK8, FGF22, NOS1, JUN, FGF8, KIR3DL2, NCR2, IL20RA, NENF, IL3RA, HJV, HDGFL3, DLL4, ECD, IFNA6, PTK2B, CCR5, ACKR1, BMP10, CD14, HLA-DMB, NFATC2, PSMC4, ACVR2A, IL9, CCL26, NR1H3, TNFRSF10C, RELA, CCN3, APOBEC3C, TNFRSF14, HTR1A, S100A7A, LTBR, IL33, MBL2, LCNL1, EDNRB, PLAUR, CCR4, TRH, CXCL6, HFE, ADA2, TGFA, CD72, IL6ST, AZU1, LEFTY2, BMPR2, HSPA1L, PRL, SST, LCN2, MUC5AC, TNFSF13B, TIE1, PSME1, TNFSF4, DEFB104A, MSR1, DEFB134, C5AR1, FIGNL2, MAVS, SLURP1, GDNF, NOX1, R3HDML, CSF1R, PDK1, BPIFA1, IL4R, RXRA, HSP90AB1, HTR3E, RAF1, CNTF, XCL1, INHBB, FGFR1, EDNRA, TAFA2, DEFA3, BMP5, CALR, TRIM22, TNFSF13, CALCR, TNFRSF4, NCK2, INHBA, NR2F2, SEMA6D, GPHB5, IKBKG, PSME2, SOD1, DEFB136, ARG2, FGF23, PRKCA, TLR3, NR4A3, PSMD11, IL26, ICOS, AP3B1, MPO, GH1, FGF1, GNLY, SLC10A2, PAK3, BPHL, SHC1, MAPK3, PGRMC2, VAV1, RAC2, FGA, SLC11A1, CDH1, PYY, NPR3, IFIH1, CRP, AMELX, CRABP1, RAC1, FGF16, FABP3, RNASE2, CBLB, IL17RB, DEFB131B, FAM3C, CALCB, HAMP, PF4, OPRK1, TAFA4, CCR3, APOBEC3H, DUOX1, PTGER3, NR2E3, ADIPOR1, CGB5, HLA-C, KIR2DL3, AGTR1, HRG, STING1, PGLYRP2, NFKBIZ, DEFB106A, TGFBR3, CXCL10, EPO, NFAT5, CCL7, S1PR1, TRPC4AP, CD1B, MASP1, CLCF1, LCN15, GNRHR, CST4, PLXND1, CAT, JAG2, CTSB, HLA-B, ICAM2, CXCL16, IGF2R, PMCH, CCR6, HLA-DQB1, SH2D1A, PSMD4, AZGP1, UCN2, NPPA, OAS1, TAPBPL, DAXX, SCTR, GMFB, UNC93B1, GPR33, TUBB3, CTSG, FCER1G, CD86, CCR9, CHP1, CD4, IL36R, S100A3, GRAP2, SOS1, LAT, NDP, PSME3, GDF7, NR4A1, BPIFB2, TFRC, NR2F6, IFNAR1, ECPAS, SAA1, SSTR2, CCL19, DEFB121, TLR2, IL12RB1, ENDOU, ITGB2, IL34, TOR2A, BMP8A, NOX3, TNFRSF8, PPARA, FCGR3B, HLA-DPB1, MX1, IRF9, IL1RN, SP1, CCL24, RLN3, BTK, IFITM1, MAPK14, EGFR, CCL18, RELB, RXFP1, NPFF, KLRC4, SERPIND1, ADCYAP1R1, IL17RC, WNT5A, PTGFR, KITLG, TEK, SDC4, TNFRSF21, IL17B, SSTR5, KIR2DS3, RBP5, DEFB130B, F2RL1, OBP2B, IL13, LIF, MX2, HRAS, DEFB124, NR6A1, LGMN, CSPG5, JAG1, TNFRSF18, NRAS, AKT3, MET, STAT1, CD3E, SPAG11B, IL10, FGF2, OLR1, TLR8, KNG1, ANGPTL3, PF4V1, FGF3, SEMA3E, PRDX1, BPI, ENG, APLNR, CRLF3, TINAGL1, CMTM5, HTR3A, NRP1, PLSCR1, OSMR, GDF1, GDF2, CTSL, SERPINA3, PRF1, MLN, S100A7, PDIA3, RARB, PTAFR, ANGPT4, JAK2, S100A2, FGF12, INS, KIR2DS5, IL17D, RORA, RBP7, INSL3, FABP12, CHIT1, NPPC, NEO1, DEFB129, BPIFB4, SEMA4F, IL7R, TCF7L2, ACKR2, CCR7, LIMS1, LTB, DEFB118, PLTP, CHP2, OSGIN1, CLEC4M, NR1D1, IFNA13, S100A14, RETNLB, MARCO, KLRK1, IFNK, HLA-G, CD247, CCL4, CMTM1, CD320, DEFB119, CCL20, RABEP1, KLRC3, IL20RB, BCL10, AVPR2, OXT, LRP1, IGF2, KIR2DL4, WFIKKN1, IL1R1, IL21, CLDN4, HMGB1, DEFB135, IL18, FGF17, BPIFA2, CXCL2, ESR2, C3AR1, BPIFB1, DEFB125, IL1R2, IL19, HLA-DPA1, PRLR, CSF1, TNFRSF9, TK2, PIK3R3, HTR3B, AGTR2, CRIM1, ARAF, TNFSF11, SEMA6A, ADAR, NFKBIB, HBEGF, S1PR2, HLA-DOA, S100A8, EREG, GAL, NFATC3, IFNA21, GAST, WFDC2, PPP3CA, CCL3L1, PRKCB, IL10RB, RXRG, HCST, CD3G, IRF1, ULBP2, TYK2, CXCL11, SOS2, CCN2, IL5RA, KLRD1, CXCR3, CD1A, NFATC4, MC2R, SLC22A17, PPARD, HNF4G, PTGDR2, LGR5, SEMA3C, ACO1, RAC3, DCD, CCL4L2, AGRP, SOCS1, SPP1, IL36B, LCN9, GSK3B, CD48, RASGRP1, IL17F, IFNGR2, CALCRL, TG, SEMG1, TNFRSF13B, NEDD4, ADM, LEP, S100Z, PROK1, BIRC5, ZAP70, LEFTY1, PROK2, SBDS, OBP2A, IL11RA, SYK, IL25, IL3, ABCC4, GPHA2, MUC4, BRAF, FGF21, SEMA4G, GPR17, IL12B, GHRHR, GUCA2A, TAC1, DDX17, CETP, PTPRC, IL13RA2, TEC, PTH, KIR2DL5A, DEFB110, GNAI1, CCK, BMP6, RLN1, PRLHR, VEGFD, CLEC11A, INSL5, ELN, S100A12, TAPBP, IFI30, APOH, OGN, GHSR, NR1I2, FGF10, MPL, AR, ANGPTL7, DEFB115, PRTN3, PSMD14, CMTM3, ANGPTL1, FSHB, TANK, RORC, HNF4A, PPY, NMBR, TXLNA, RARA, CSF3R, IL23A, KIR2DS4, IL36A, SEMA5B, GHRH, SHC4, LRSAM1, IL10RA, BTC, CSK, INSL6, IL12A, FLT4, FGF18, DEFB105B, IL13RA1, CXCR6, ADRM1, CSRP1, CSF2, PTPN6, BMP15, IFNA1, TNFSF9, GDF3, PDGFD, ELANE, INHA, TNFRSF25, NPPB, ESM1, SFTPD, CMTM7, CD40, S100A5, VIM, CORT, IL31, LHCGR, IL12RB2, CSH2, PTH2R, PSMC1, FASLG, NAMPT, ACVR2B, NR2C2, PMP2, RBP4, HSPA8, BPIFA3, CER1, PIK3R1, EGF, SEMA4C, GLP2R, IFNG, PPIA, LPA, RASGRP3, TAP1, CACYBP, MC4R, S100P, BLNK, RNASE7, TLR7, STC2, PDGFC, CXCL13, RLN2, MANF, ANGPT1, TMSB10, APOM, AKT1, EPGN, PSMD1, LCK, BMP8B, CELA1, TGFBR2, PIK3R5, PLA2G2A, NR1H2, CCL8, BMP1, CYSLTR1, HLA-E, CD79B, CTLA4, INHBC, PROCR, ACVRL1, CRIPTO3, LTBP2, RAET1G, CCL13, ICAM1, CCL16, CXCL5, SH3BP2, IRF3, HGF, CD70, BMPR1B, ANGPTL5, PSMD8, ULBP3, OPRM1, TNFSF14, UTS2B, PIK3CD, FGR, IFNB1, IL1RAP, VIPR2, PENK, ARRB1, HLA-DRB5, DUOX2, IFNA10, REG1A, CCL28, NDRG1, VIPR1, CYBB, PTGDR, PTK2, CGB1, IFNA5, ELAVL1, PCSK1, TMSB4Y, PDGFA, EBI3, PTH2, PIK3CB, CD8B, ROBO3, DEFB107A, HSPA4, TRHR, ROBO2, GCG, TXK, DEFB4B, IL22, THRA, APLN, RBP1, SECTM1, S100A1, HTN3, IGH, IL27RA, GRP, VIP, BCL3, BPIFB3, IKBKB, CD8A, DEFB116, IL2RG, ZC3HAV1, HSPA2, PSMD7, IFNA4, NRP2, GNRH1, PLCG2, SLIT2, NR0B2, DEFB114, IL17RE, EPOR, PLXNA4, LTBP1, BMP7, ANGPTL4, DES, COLEC10, TCHHL1, TNFRSF13C, SYTL1, ROBO1, TLR1, NOD1, PGC, FGF13, PML, PRLH, MAP3K8, CCL14, SFTPA2, MAPK1, CGB7, SKIC2, HMOX1, IFNGR1, EED, SEPTIN7, IL23R, PGLYRP3, RSAD2, LCN1, NTF4, CX3CL1, SEM1, GALR3, IAPP, PRDX2, PLXNB3, DEFB108B, TNFRSF1A, PAK1, GCGR, TNFSF15, PDCD1, DEFA4, TPM2, LEAP2, TNFSF8, SDC2, CASP3, CALCA, VDR, CCL1, S100A11, ADIPOQ, SLC29A3, PPARG, CGB3, DHX58, LCN10, SDC1, ITGAL, PI3, SEMA3A, SORT1, NR2C1, MCHR1, CD244, PSMD6, ACKR3, S100B, TNFRSF11A, KIR2DS1, ACKR4, ESRRA, ERAP2, CCL4L1, DEFA6, CCL21, S100A6, PLXNA3, CXCR1, AEN, AHNAK, FLT1, GHR, ANXA6, OPRD1, STAT3, CD3D, RHOA, B2M, FGF6, DEFA5, CSF3, CCL3L3, NGFR, EDN2, DKK1, CARD11, HLA-DRB4, RFX5, VAV3, NFYB, LTBP3, TNFSF10, XCL2, AKT2, INHBE, CRHR1, SEMA7A, CCL27, CMTM2, CSF2RA, NFKBIA, PROC, IL20, CCR8, CBLC, NFYC, APOBEC3F, NOX4, CRH, KIR2DL1, TGFBR1, SEMA6B, ANOS1, NFKBIE, ESRRB, GREM1, A2M, HLA-A, NR3C1, PTGER4, DEFA1, TSHR, HLA-DOB, NGF, IFNA17, CCR10, IFNA16, PNOC, PSMD13, BID, ZYX, HSP90AA1, NMB, KIR3DL3, SH2D1B, TNFSF12, PLXNA2, CD81, DCK, MAP3K14, JUND, IL6R, IL32, PTGER2, PTGS2, PSMC6, THRB, SEMG2, VEGFC, KIR3DL1, GDF15, LMBR1L, GIPR, FPR2, CDC42, PTN, APOBEC3A, MICA, PDGFRA, GHRL, OASL, TGFB3, SHC3, SRC, GZMB, OSM, CMTM6, TLR4, NFATC1, SCT, BMPR1A, IL24, PPBP, IL6, SOCS3, MTNR1A, NR2E1, BMP3, SEMA3B, C5, IL17RA, CXCL9, TRIM27, RABEP2, PSMD3, CAMP, DEFB104B, CCN1, LTA, IL15, FGF19, HLA-DRB3, NR2F1, FGFR3, PCSK2, NR0B1, ADIPOR2, PLXNB1, IL15RA, CXCL8, FABP5, BPIFC, CCL25, HSPA5, CD1E, AVPR1B, NPR1, CMA1, PDGFRB, MIF, EIF2AK2, IL33R, HSPA6, LILRB3, CSF2RB, ILK, FGF5, DEFB123, LTF, RXFP2, IGK, LCN12, RIGI, FCGR2B, ANGPTL2, OXTR, ACTA1, IFNA8, HLA-F, PSMD10, CREB1, NFYA, ANGPTL6, DEFB130A, AVPR1A, AMH, FGF14, PGLYRP4, NRTN, GKN1, FCGRT, IL38, TAFA1, HDGF, FGF20, RETN, IKBKE, FPR1, LCN6, NLRX1, IL21R, HLA-DRB1, GBP2, ESRRG, AIMP1, HSPA1B, DEFB127, MAP2K1, MSTN, IFNA2, PTHLH, PDIA2, LTB4R2, KDR, FURIN, FGF11, RARG, DEFB126, CD79A, PSMD2, RAET1L, PAK2, OPRL1, FSHR, TRAF3, OSTN, RNASEL, MAP2K2, CHGA, GFAP, AMHR2, NR3C2, RXRB, DEFB1, GDF9, DEFB105A, ADRB2, TRIM5, PAEP, CCL17, ORM2, FAM3B, DEFB106B, TBK1, CD22, CCR1, CD1C, MMP9, UMODL1, STC1, ERAP1, CGB2, SLC40A1, APOBEC3G, IL17RD, LTBP4, TNFRSF10B, PDF, F2R, ISG20, FOS, IL18R1, IL36RN, VGF, UBXN1, C3, MAPT, S100A9, GPI, AMBN, NRG4, TNFRSF11B, IL9R, LMBR1, MDK, PTX3, LECT2, PSMD5, PPP3R1, ITK, GDF11, SEMA6C, PRKCQ, CTSE, ALB, IL16, TYMP, PDGFRL, OGFR, LOC102723407, VEGFB, SEMA4D, GMFG, NR1D2, SPINK5, CCRL2, PDYN, CRLF2, FABP7, TNFAIP3, PSPN, IFNAR2, NCR1, GREM2, S100A16, LYZ, CKLF, SEMA3F, FAS, LEPR, CYLD, FCGR3A, GALR2, GRK2, MASP2, STAB2, NTF3, FAM3D, PPP3R2, CTF1, TAFA5, MICB, CYSLTR2, GDF10, PTGDS, PSMB8, SLPI, TSLP, LTB4R, SSTR1, SEMA5A, MC3R, BST2, MALT1, TYROBP, FABP9, SEMA4A, LGR4, IL27, ISG15, HSPA1A, TNFSF18, QRFP, TKFC, IL5, ITGAV, LGR6, IL4, SEMA3D, KCNH2, ACTG1, KL, CSH1, CCL22, ZC3HAV1L, UBR1, BMP2, FLT3LG, CD74, IL11, CSHL1, CXCL3, LYN, IGL, EDN1, RFXANK, FGF9, S100A10, DEFA1B, IFNE, PLAAT4, TNFRSF10A, PPP3CC, DEFB4A, PIK3CA, NRG2, AGT, RFXAP, AREG, GIP, DEFB113, C5AR2, NTS, CRHR2, NR4A2, FGFR4, FYN, TNF, PTH1R, CGB8, INSR, HLA-DQA1, TNFRSF1B, HCK, LBP, ISG20L2, IFNA14, S100G, CCL11, SAA2, BPIFB6, PIK3CG, NOS2, CTSS, UCN3, IREB2, CBL

Column: Table3.xlsx-Sheet1-Unnamed_1
Genes (5): HSP90AB1, THBS1, NFATC1, GAPDH, HSP90AA1
